Gene lists read by software from the paper's tables and supplementary files (Rummagene). Names were converted to human gene symbols, whatever the organism studied; row order is not kept.

Genes (9): ANKZF1 DCAF13 GPBAR1 MARCHF4 OBSL1 SLCO5A1 SPAG16 SPEG USP37
Column: 1471-2164-16-S1-S12-S1.docx-2-Gene_Name
Caption: one of 9.7 Mb at chromosome 2q34-q35, and one of 35.7 Mb at chromosome 8q**1**  Additional file 1Supplementary Material  Click here for file

Paper: PMC4315153
